Paper: PMC11165058
Source: Rummagene, which extracts columns of genes from supplementary tables. Genes are given as human symbols even where the study used another organism, and not in the table's order.

Column: Table1.DOCX-0-Gene
Genes (7): CDKN2A GAPDH NOX4 PARP14 SLC1A5 TMSB4X TP53
